Paper: PMC3905886
Gene lists read by software from the paper's tables and supplementary files (Rummagene). Names were converted to human gene symbols, whatever the organism studied; row order is not kept.

Column: supp_gkt778_nar-01143-y-2013-File012.xlsx-UC_HCT116-shRNATop1-Unnamed_4
Caption: Supplementary Data
Genes (77): ACTRT3, ANKRD37, ARHGAP12, ARHGDIA, ARMC5, ARPC5L, ATF1, ATG16L2, C19orf12, CCDC9, CCDC93, CD151, CETN3, CFAP126, CGGBP1, CLPTM1L, CRACR2B, DHCR7, DTYMK, EMSY, FAM111A, FAT1, GBX2, GOLPH3, GYG1, HEATR6, HELZ, HERPUD2, IMP3, KLF6, KMT5B, LATS1, LEKR1, LLPH, LPCAT1, MAD2L1, MAN1A2, MARCHF6, MPDU1, NCOR1, NSD3, NUP153, NXT1, PDE6D, PDP1, PPP4C, PPP4R3B, PUF60, RAB17, RALBP1, RANBP3, RBM15, RPL27A, RXRA, SCRN1, SEC23IP, SLC17A5, SLC25A24, SLC25A39, SLC33A2, SPG7, STK25, TMEM267, TMEM9B, TSKU, UBALD1, UBE2D3, UFL1, UQCRC2, USP34, VPS35L, XRN2, ZBTB2, ZIC2, ZNF2, ZNF623, ZNF706

Column: supp_gkt778_nar-01143-y-2013-File010.xlsx-Histones_HCT116-Histone_genes_with_significant_reduced_levels_in_CPT-treated_HCT116_cells
Caption: Supplementary Data
Genes (46): H1-2, H1-4, H1-6, H2AC11, H2AC12, H2AC13, H2AC14, H2AC15, H2AC16, H2AC17, H2AC18, H2AC20, H2AC21, H2AC25, H2AC4, H2AC6, H2BC11, H2BC12, H2BC13, H2BC14, H2BC15, H2BC17, H2BC18, H2BC21, H2BC26, H2BC5, H3C1, H3C10, H3C12, H3C13, H3C14, H3C15, H3C2, H3C3, H3C4, H3C6, H3C8, H4C1, H4C12, H4C14, H4C15, H4C2, H4C3, H4C4, H4C5, H4C8

Column: supp_gkt778_nar-01143-y-2013-File009.docx-6-Gene
Caption: Supplementary Data
Genes (10): ATF1, EGR1, GPC1, MDM2, POLR2K, SMARCA4, SP2, TAF4, TDG, TNIK

Column: supp_gkt778_nar-01143-y-2013-File011.xlsx-UC_HCT116-Unnamed_4
Caption: Supplementary Data
Genes (213): AASDH, ACTR2, AMZ2, ANGEL2, ANKRD37, ANP32B, AP5Z1, APPBP2, ARF4, ARHGEF5, ARL6IP1, ARMC5, ARMH3, ATF1, ATG16L2, ATRN, ATXN2L, AURKB, BCL2L1, BCL9L, BCLAF1, BHLHE40, C16orf46, C19orf12, C1orf53, CAPNS1, CASC3, CCDC9, CD151, CD2AP, CETN3, CLTC, CNBP, CNOT2, COMMD10, COQ8A, CPNE8, CSGALNACT2, DDX39A, DENND5B, DEPDC5, DHX30, DNAJB1, DNAJB12, DNAJB6, DPY19L4, DRC2, DUSP10, DUSP12, DYM, DYRK1A, EGR1, EIF3L, EIF5, EMSY, ERCC1, ERLIN1, ETF1, EXOC7, EXOSC4, FAT1, FCHO2, FKBP9, FUBP1, GABARAPL1, GBE1, GNAI3, GOLGA1, GOLPH3, GPC1, GRK5, GTF3C5, GTPBP8, H3-3A, HAUS6, HDGF, HELZ, HNRNPA3, IDI1, ING1, IRF2, ISL2, ITGB1, KCTD13, KDM4C, KLF6, KMT5B, LATS1, LLPH, LMAN1, LONRF1, LPCAT1, LUC7L2, MACROH2A2, MAD2L1, MAN2C1, MCPH1, MDM2, METRNL, MMAA, MOSMO, MSRA, MTMR10, MXD1, MYL12A, NAGK, NAGS, NANP, NECTIN2, NGRN, NOTCH1, NR3C2, NRDC, NSD3, NSMCE4A, NUAK1, PAFAH1B1, PARK7, PDP1, PEX2, PIM3, PKMYT1, PLXNB2, POLR3E, PPIC, PPM1L, PPP1R9B, PPP2CA, PPP2R5E, PPP4R3B, PPP6R1, PRMT5, PRPF8, PSMC3IP, PTP4A1, PTPN12, QSER1, RAF1, RALBP1, RANBP3, RBM15, RBM39, RBX1, RGS10, RNF181, RNF4, RPL37, RPL7L1, RSL1D1, RWDD1, RXRA, SAMD4A, SCAND1, SEPTIN11, SERTAD2, SGMS1, SLC25A13, SLC35E1, SLC39A4, SMARCA4, SMIM15, SNF8, SPIDR, SPRED2, SPRYD7, SREBF1, SSU72, STAG1, STAM2, STIP1, STK35, STK40, STT3B, SUGT1, TAF4, TDG, TGOLN2, THADA, TINF2, TJP1, TLK2, TMEM237, TP53INP1, TRAPPC8, TRIB3, TRIM25, TSG101, UBE2D2, UBE2D3, UBE3A, UGCG, UGDH, UGP2, USP3, USP34, USP42, VDAC1, VPS35L, VPS53, WAPL, WDR1, XRCC2, XRN2, YES1, YY1, ZBTB2, ZBTB21, ZC3H6, ZDHHC14, ZNF250, ZNF706, ZNF800, ZSCAN31
